Paper: PMC7205231
Source: Rummagene, which extracts columns of genes from supplementary tables. Genes are given as human symbols even where the study used another organism, and not in the table's order.

Column: pone.0232542.s002.docx-0-Name
Caption: 85 (36.96%) upregulated in animals affected with umbilical hernia compared to the normal pigs (**S2 Table**)  List of 230 differentially expressed genes between normal and umbilical hernia- affected piglets.(DOCX)  Click here for additional data file
Genes (181): SPON2, PTPRU, ITK, ILDR2, CXCL13, PRR5L, NT5E, FIBIN, ADGRB3, GPM6B, PCDH9, SLC5A9, GAS2L3, TMC8, COL2A1, PLAU, SEPTIN1, GPR132, NUCB2, CDH7, CCL5, PRC1, DAPK2, COL11A2, CLDN4, HCAR1, MRGPRF, CD6, VIT, RALGAPA2, TMEM59L, MOXD1, RYR3, ZNF366, MPZL2, PFKFB3, AKAP19, GPIHBP1, CD248, SPATA13, WDR17, CLSTN3, EPYC, LBH, CORIN, SCARF1, PHACTR3, DIO3, CPQ, ALDH1A2, CNTNAP2, TUBA8, SNRK, SOSTDC1, FST, ARL4A, RXRG, CD3D, ITGB3, IL2RB, MMP13, DSG2, RDH16, ADGRF5, NTF4, PON1, ZBTB7C, TMEM200C, PDE10A, CRLF1, COL6A5, PGR, DIAPH3, GPR174, ANLN, KATNBL1, CFI, KIF20A, ACKR1, PTGS1, CD300LG, SH2D1A, TGM2, SLC2A6, TENM4, GPX3, CD1D, MZB1, IDO1, IRS2, EDIL3, KCNMA1, STEAP3, C6orf132, KRT7, LRRTM4, TRABD2B, CDKN2C, LRRC15, CD2, SPTLC3, SLC16A13, KIF17, EPDR1, CD8A, KLF11, PHEX, HSD3B1, TNK2, RRM2, RASAL3, ADGRG2, MMP9, CGREF1, ISL1, ICOS, CLMB, SLA2, ANXA8, BTNL9, CARD11, BLK, CCBE1, PLA2G2D, CKAP2, CHL1, GNLY, ABHD5, RIMKLB, TK1, ACER2, NLRC5, CISH, CDK18, FANCD2, PKP3, ACAN, NBEAL2, UHRF1, IL7R, IL1RAP, S100A2, UCP3, MAP1A, CD5, LCK, LGALS3, SPN, CD247, KANK3, LY6G6C, GPT2, SPC24, KRT14, KCNV1, ZAP70, NPPB, SLC3A1, CD3E, NLRC3, SPINT1, MAP1LC3C, CTSW, NPTXR, INSYN2B, ARG1, TCHH, RIPOR3, ROBO4, ITGB7, RGS4, KCNS3, SH2D5, S100A4, CHST6, BCHE, IKZF3, FOS, IGFBP2, FOXO4, FOXO1
